Paper: PMC3615477
Source: Rummagene, which extracts columns of genes from supplementary tables. Genes are given as human symbols even where the study used another organism, and not in the table's order.

Column: v1.xml-Table_3-Gene
Genes (17): DDX3X, POT1, MAPK1, LRP1B, TGM7, TP53, KLHL6, BIRC3, CHD2, MYD88, NOTCH1, ATM, ZMYM3, FBXW7, XPO1, SF3B1, PLEKHG5
